Source: Rummagene, which extracts columns of genes from supplementary tables. Genes are given as human symbols even where the study used another organism, and not in the table's order.

Genes (178): ZC3HAV1, RAPGEF6, ACTR2, CD48, SPTAN1, PPIL1, ICAM3, CNPY2, PPP4R3A, NUDT2, EVL, STX7, MBOAT7, PTPRE, APMAP, TSPAN14, LANCL1, ANXA5, FLOT2, VASP, RIPK1, FAS, PPP3CB, STXBP3, CD99, GPA33, EZR, ITGA6, SIGMAR1, THEM4, CD59, TRAT1, DOK2, STXBP2, GFUS, LY9, HLA-DRB1, TES, SPN, NHERF1, SNAPIN, CAPRIN1, ANTXR2, ATP1B3, HLA-A, GBP5, DIAPH1, IFIT5, FKBP15, TBC1D10B, EPN1, EXOC8, VSIR, RAB8A, TECR, RFTN1, FLOT1, DST, OGFR, ADPGK, NPTN, TMEM14C, ARF6, ANXA7, CD7, ARL8B, ANXA4, TFRC, LYAR, REPS1, CD3G, CD3E, ADRM1, BSG, MLEC, CD47, NCKAP1L, GNB1, TNIK, STX4, CD247, LAMTOR1, ESYT2, NISCH, CD44, CLTB, B2M, ILK, CD74, PALM2AKAP2, CDC42SE2, HLA-E, USP48, STOM, STX8, ATAD1, VAMP2, HLA-F, RASA3, DDI2, SNAP23, NIPSNAP2, MSN, SELL, ITGAL, SLC3A2, LAMP1, PNN, CD101, VAPA, SBF1, RASSF5, RAB4B, ANXA1, APOBR, SELPLG, ITGB2, EVI2B, EMC1, NKTR, AAMP, CD5, DPP4, GNAI2, DLGAP4, ACAP1, CHMP1B, VCL, MAGT1, VAT1, VAMP3, ALOX5AP, STOML2, CLTA, GRIPAP1, BIN2, CARMIL2, MYD88, CD4, AP2B1, CD6, PTPRJ, GNA13, STT3A, WDR81, PTPRC, ITGB1, ZYX, SIT1, SPTBN1, SDCBP, VAPB, GNG2, EHD4, SH3BP1, VAMP8, ATP6V1A, ANXA6, PTPRCAP, LANCL2, SEMA4D, LY75, UNC45A, STRAP, GNG5, CD81, VNN1, TCAF2, CD3D, OSBPL8, AIMP2, EPB41L2, PTPRA, PAG1, EPS15L1, PRNP, ADAM10, CD2
Column: CTI2-10-e1334-s002.xlsx-Supplementary_table_1-Unnamed_6
Caption: obtained from human PBMC through sequential magnetic and flow cytometry cell sorting (FACS) (Figure **1**)  Click here for additional data file

Genes (227): FOXP3, LGALS3, CBR4, CORO2A, AK5, PRNP, MRPS9, UBASH3B, TWF1, MEMO1, FBP1, THUMPD3, INPP4B, CEMIP2, SMARCC1, C12orf57, VSIR, DST, CD101, ZNF740, USP19, NBAS, PDPR, SPAST, TRAF1, CYP20A1, SAMD9L, MRPS16, ASCC3, NPTN, XPO4, PTPRA, SPCS3, AFG2A, BLOC1S4, NADSYN1, ISYNA1, STAU1, S100A10, SQSTM1, CASP4, STX7, CC2D1A, GTF3C1, KPNA6, TPMT, TTC39C, MED1, UFM1, F8A1, ZC3H12D, RRBP1, BIRC6, EMC1, PLEKHA2, SNAP29, BAG2, SDAD1, FHIP2A, TARS2, MPST, ABHD11, PUM1, RRP9, PIK3C3, LPCAT4, PLEK, SRA1, LIG1, ANTXR2, VNN1, GBP5, TSC22D3, NIBAN1, SLC25A46, RNF113A, BCL9L, TBL3, NVL, PPP3R1, LY9, INPP1, PTPRJ, CLTA, AKAP8L, DPP4, VPS28, CPT2, GOSR2, TYMP, GSK3B, NUB1, AP1S2, MAK16, NIBAN2, PTPN23, GPD1L, FTL, RMDN3, NACC1, WDR70, SYF2, AAR2, THEMIS, SHMT2, WARS2, TASOR, NPEPL1, AGFG1, TBC1D4, PPID, QNG1, PFN2, UBR7, SNAPIN, RSRC2, METTL16, LMNA, TUBB6, BAG3, KDM4B, LAMTOR3, PGAM5, ATP6V1F, COMMD2, FAS, RANBP9, RPL29, GNPDA2, H1-0, EPHX2, SIGMAR1, ANXA4, SEMA4D, TMEM214, DDX51, EHMT2, CIAO3, LEMD3, S100A4, GSKIP, PALM2AKAP2, NUP43, THEM4, HECTD1, MRPS21, MAP3K5, HLA-DRB1, CRIP1, CNOT11, PSMB6, ATP13A1, DENND4A, CENPF, ADPRH, PHGDH, SLC4A1AP, PYHIN1, EPPK1, EXOSC1, NOP14, SETD3, CD74, MAPK13, TAB2, MED15, PREX1, BTAF1, PRXL2B, GEMIN5, CDK12, SLC25A13, SNX27, PRKAR1B, NISCH, PTDSS1, MPHOSPH8, LGALS1, TUBB4A, STAT4, CASP3, MMAA, FIBP, RB1, SMARCB1, MRPL16, MORC3, FTH1, CD99, PPIL4, STOM, INTS5, TRMT1L, NCAPD2, ITGA6, BSG, MORF4L1, CUTA, PAIP2, BACH2, LY75, ACTG1, ACOT7, CRIP2, HSF1, MINDY1, POLD1, TFRC, ISG20, HIRIP3, PPP3CB, MTFR1L, GNG2, RPTOR, STRN4, CORO1C, CTDP1, NTHL1, COMMD1, ITSN2, GMPPB, ASL, GZMK, TAMM41, SSNA1, MCM7, TRIM16
Column: CTI2-10-e1334-s002.xlsx-Supplementary_table_2-Unnamed_6
Caption: obtained from human PBMC through sequential magnetic and flow cytometry cell sorting (FACS) (Figure **1**)  Click here for additional data file

Genes (546): JDP2, ANK3, N4BP3, PAX9, CXCL8, NCAPG, DNTT, TCN1, HLF, GPLD1, GREM2, DEPDC7, NELL2, CYP24A1, MMRN2, CDCA5, CDKN3, SLC45A3, KIF11, ISM1, LILRB2, POLQ, CACNA1D, NFE2, REXO5, NUSAP1, PLEKHG3, RNF130, SAC3D1, FADS3, APOBEC3B, HOXA9, CDKN2A, FCER1A, IL13, CALY, CDC45, CDC20, PLK1, TLE1, CDC50B, NLRP3, LINGO4, P2RX1, HLA-DRA, MCM10, BUB1, TROAP, SLX1B, DTHD1, ZEB2, PYGL, TLCD1, DSCC1, CCR3, BCAR3, CD38, TICRR, MYOF, IL4I1, YBX3, PLXND1, SIGLEC9, TYROBP, ESPL1, KIF20A, NR3C2, SLC40A1, CD34, KIT, ENPP3, IL4, SCD, TCF4, LRRD1, MKI67, PARM1, CASKIN2, CYB561, CDKN2B, CBX2, PLXNA4, DAPK2, KIF23, ELOVL4, TAMALIN, CDC6, PCLAF, MS4A6A, ASB2, MT1E, FAM110A, DMC1, CDT1, WWC2, CD9, RAD51, ICA1, HMMR, CHRNA6, RAI14, CRLF2, SPC25, ACY3, ENC1, B3GAT1, SHCBP1, TRIM2, PTGDS, PTPN13, ALOX5, KLRK1, ANLN, NCR3LG1, C3orf52, BUB1B, S100P, LRP11, E2F1, PLS3, SAXO2, CACNG6, IL17RB, COL6A3, RASGRP4, BRSK1, PIF1, CIMIP5, GFOD1, TTLL10, ADGRG3, SMAD1, DAGLA, KLHL32, LIPN, GCSAM, NDST1, IRGM, LMO2, TAFA1, MCMDC2, TANC2, THBS1, CD22, CD177, GZMA, FAT4, CCR8, TNFSF11, CERKL, TRPM6, GPR150, MAP7, ECT2, SETBP1, LYZ, ESCO2, CX3CR1, CYP7B1, SMPDL3A, ABLIM2, CCNA1, AUTS2, FERMT2, SH2B2, LHFPL2, ARL11, CCR9, H1-0, MZB1, BEND4, XCL2, PHLDB1, ABCA3, CKAP2L, LGMN, SLC4A10, NYNRIN, RBM20, ACTG2, CPA3, HMOX1, TGFBI, SLC2A5, ACE, TNFRSF13B, ZNF208, CDCA3, GINS2, IRF8, DTL, PCDH1, SCN3A, ZNF462, KIF26A, CLEC7A, CACNG8, ZNF683, BCAT1, ANXA1, TSHR, CDC25C, P2RY14, GPT2, PAQR4, TEAD1, PIMREG, RMI2, MYOM2, XCL1, KCNK5, SEMA3C, SMCO4, KIF18B, APOBEC3A, WDFY4, E2F8, HIC1, GTF2IRD1, ZNRF3, MS4A3, ENPP1, ASRGL1, NUF2, TANC1, DUSP8, TLR4, SLC24A3, PTGDR, PTGIR, DLL1, RUBCNL, DUSP6, MYBL1, MYBL2, SAPCD2, GZMK, ZNF492, MS4A2, ITGA4, CDKL2, LARGE2, SPC24, ADRB2, TMOD2, ITGA6, ENPP2, ST3GAL6, AMIGO3, COL24A1, LGALS9C, TIE1, FCGR2B, PRKAR2B, MCM4, PTGER3, GPR137C, BANK1, FBXO43, GCSAML, RAD54L, DAPK1, SKA3, MELK, CEBPA, KIF5C, CDH1, CDCA2, TRIP13, TNS3, SH2D1B, PALLD, CLNK, SLC6A20, LRRK1, NT5E, JAG1, RBBP8, ABTB2, ZBTB32, CDCA7L, PBK, MATK, BAALC, EFHC2, SPMIP8, CTSW, AIRE, UBE2C, ABCA9, KCNJ1, CA8, CYP2A6, TK1, PHEX, SASH1, NPTX2, RUMY1, CHST15, SCAMP5, CSF2RB, TSPAN15, CCNA2, SH3RF2, HK3, GTSF1L, KIFC1, KIF15, MND1, CCNB2, CD86, HDC, PNMA8B, NEDD8-MDP1, CDKN2C, POGLUT2, BOLA2, BCL2L14, LATS2, AURKB, EPHB1, KCTD15, LRRN3, LTK, TTK, MYO1E, ANPEP, ARL4D, NR1D1, KLRC1, ASF1B, HAVCR2, DIAPH3, C5AR1, VCAN, CENPF, RAB32, GADD45G, FLT3, KCNK1, TLCD5, LAIR2, B3GNT7, KIF4A, FLT1, NHS, CFH, ETNK2, OBSL1, ADAMTS17, KIF14, TASL, E2F7, KIF19, HLA-DQA2, CENPA, DYNC2H1, ARK2C, SIGLEC10, ELOVL6, FGFR2, CD70, HTR2B, SVIL, TTBK1, EDA, DSEL, BCL11A, ASPM, TNFRSF8, WSCD2, RBM47, CD79A, CCNB1, BTK, SCCPDH, CARD10, ITPRIPL2, KNL1, TRIQK, BACE2, PLCB1, GAS7, HJURP, KRTAP5-1, CYBB, IL33R, RORC, CD8B, MPEG1, EPS8, MAP3K21, LRP1, ZWINT, ABCB1, KANK2, FOXB1, SMOX, IGLL5, KIF2C, H2AC6, EXO1, LIN7A, NCKAP1, NECTIN3, TNIP3, FOXM1, C3AR1, PACSIN1, CAMK2N1, MS4A4E, PLXNA2, TOX2, PKMYT1, ADAM23, SKA1, BIRC5, WNT7A, CTAGE9, NLRP12, RYR2, TOP2A, SPI1, AIF1, CNTLN, RUFY3, WNT9A, MN1, ITGB8, ARHGEF17, CENPW, CENPU, PPP1R9A, BRCA1, MEF2C, ZNF385C, TPX2, JCHAIN, TNFAIP2, PTGFRN, MAGI1, AKAP12, COL4A4, DEPDC1B, FXYD7, CLCF1, RAB27B, CFD, VDR, MAP3K20, RGS6, SOX8, CEP55, PRR11, STRIP2, COBLL1, KIF24, HGF, TMEM38A, GATA2, PDZD4, TMT1A, GTSE1, INPP1, DST, RRM2, ZNF709, CLC, CDC25A, MAGED4, RAB31, ZBTB16, MATN2, EPAS1, MME, CES3, SLC27A2, PHGDH, MYL6B, GJA1, AGAP1, FAM111B, TYMS, GSTA4, RAB36, BFSP2, CD200, ADGRE2, SPATA31C2, TMEM108, MYO16, STMN1, CYP2E1, FKBP7, PYCR1, DLGAP5, DEPTOR, E2F2, HLX, CENPN, ADIRF, LPCAT2, PTMS, TAL1, POU2AF1, GAPT, HMGB3, SYK, GGH, BLNK, IQGAP3, PHLDA3, CLSPN, CENPM, SH3BGRL2, CCR1, ADAM28, EREG, DHCR24, C2CD4A, LAG3, ZDHHC11B, INAVA, CDK1, C19orf38, GNLY, TMCC2, ARHGAP32, CRIP2, KALRN, TMCC3, CHST2, NEO1, PMCH, RARG, POU3F1, LRG1, SCN1B, TRIM71, CENPE, ITGA2B, DEPDC1, ORC1, TEDC2, CDCA8, NYAP1
Column: CTI2-10-e1334-s002.xlsx-Supplementary_table_3-Unnamed_1
Caption: obtained from human PBMC through sequential magnetic and flow cytometry cell sorting (FACS) (Figure **1**)  Click here for additional data file

Genes (558): MME, CPA3, FCGR2B, GAS7, NEFL, ARL4D, SMCO4, H3C10, LTK, SAC3D1, MRC1, DEPDC7, CASKIN2, MYOM2, FAT4, BUB1, SLX1B, CDC25C, LAIR2, PLK1, NLRP3, JCHAIN, KLHL32, ELOVL4, E2F1, TAL1, GZMK, TANC1, XCL2, PHEX, GFI1, ALOX5, APOBEC3A, ISM1, CXCL8, PTGDS, RHEX, MYBL1, TAMALIN, MS4A4E, CD70, AURKB, WSCD2, KIF2C, MND1, HOXA9, TIE1, SMPDL3A, ABTB2, ICA1, HMGB3, FOXB1, CD79A, NFE2, SLC45A3, KIF14, MAP3K21, GPR137C, MS4A3, RAB32, MCM10, KIF5C, TOX2, ENPP3, PIMREG, CX3CR1, CENPU, ADGRE2, POGLUT2, CDC45, GREM2, SLC27A2, ITGB8, CDC50B, TAFA1, SPATA31C2, PCLAF, CENPN, RIMBP3B, SETBP1, CDKN2C, CYP2E1, ANPEP, ACE, DMC1, RAB31, MATK, BCAT1, CDCA3, IL33R, COL6A3, TNFRSF13B, WNT7A, POU3F1, NT5E, GINS2, NLRP12, TCF4, KIF19, FADS3, CARD10, KCNJ1, AKAP12, ANLN, HDC, SIGLEC10, KALRN, PKMYT1, TMEM38A, HIC1, TICRR, BCL11A, NUSAP1, CAMK2N1, ADAMTS17, SCN3A, RNF130, ITGA2B, AUTS2, TRIM71, IRGM, LRP1, TASL, CENPE, HLA-DRA, PAX9, INPP1, BUB1B, CKAP2L, MAGED4, SOX8, RBM47, ANK3, WDFY4, CLNK, CCR8, RUMY1, LIN7A, FGFR2, E2F7, KIF24, NYNRIN, ORC1, BIRC5, ABLIM2, CDT1, RBBP8, THBS1, SHCBP1, WWC2, CLEC7A, CENPM, HAVCR2, TMEM108, VDR, UPK3BL1, PLXNA4, SYK, PLCB1, CEBPA, ESCO2, E2F8, HK3, TCN1, NCR3LG1, KLRC1, GTSF1L, C3orf52, SH2B2, NPTX2, CYBB, LINGO4, CES3, CCNB2, PDZD4, MZB1, RGS6, CDCA7L, PHLDB1, JAG1, KIT, LILRB2, TMT1A, ZEB2, GCSAML, ZNF683, FLT1, BTK, PTGDR, DSEL, CD86, BACE2, KIF15, RASGRP4, NCKAP1, SLC2A5, GPLD1, HMMR, GATA2, TRIM2, TRIP13, XCL1, FBXO43, PYCR1, CD22, MEF2C, B3GNT7, DTL, UQCR11, DEPTOR, DYNC2H1, INAVA, WNT9A, C5AR1, PHGDH, IL4, CCNA2, SAXO2, KIF20A, ABCB1, ZNRF3, DAGLA, POLQ, B3GAT1, GTSE1, CERKL, CTAGE9, CCNA1, ADRB2, NEO1, HLF, TEDC2, PTGFRN, SKA3, NHS, ADAM28, NEDD8-MDP1, GPR150, LRRN3, COBLL1, TRPM6, CACNG8, ABCA9, CDKL2, NELL2, ARHGAP32, CD9, CBX2, PIK3R2, TYMS, LPCAT2, SVIL, RAD51, BRCA1, PBK, E2F2, BLNK, KIF23, LATS2, EPOP, GAPT, BCL2L14, CDC20, MYBL2, BANK1, BRSK1, MAP3K20, ASF1B, DAPK2, C19orf38, CA8, NECTIN3, BAALC, CENPW, PYGL, TLCD5, TK1, EPS8, IGLL5, PTMS, CENPF, CDCA2, TNFAIP2, ACY3, DLL1, ZDHHC11B, MSANTD3-TMEFF1, SLC40A1, ASB2, NYAP1, SPMIP8, GCSAM, ASRGL1, KIF11, MMRN2, MAGI1, KIF26A, RUFY3, PLEKHG3, BCAR3, ITGA4, KCNK1, PPP1R9A, PALLD, RBM20, CDCA8, SMAD1, LRP11, CD8B, BEND4, EXO1, N4BP3, CD34, FCER1A, DUSP6, LGALS9C, PTPN13, MELK, KIF18B, TMCC2, ADIRF, MT1E, JDP2, HTR2B, DAPK1, HLA-DQA2, PNMA8B, LAG3, P2RY14, PCDH1, PIF1, SCD, RAB36, LRRD1, TMOD2, CFD, AIF1, PRR11, COL24A1, COL4A4, H2AC6, MCMDC2, SLC24A3, CHST2, PTGIR, TANC2, CD200, CDKN2A, NR1D1, DEPDC1, NCAPG, EPAS1, MAP7, LYZ, SAPCD2, RARG, GFOD1, ZWINT, SIGLEC9, DLGAP5, MYO1E, TNS3, IL13, CDC6, BFSP2, GNLY, KLRK1, LRRK1, STMN1, CLSPN, SH2D1B, CLCF1, TTBK1, TRIQK, ZNF385C, PARM1, ZNF462, POU2AF1, CENPA, SH3BGRL2, H1-0, ANXA1, CCR3, TSPAN15, LARGE2, MS4A2, LMO2, GGH, YBX3, AIRE, PACSIN1, CYP24A1, CEP55, AGAP1, ESPL1, ARL11, MN1, TMBIM4, ENPP2, ARK2C, GTF2IRD1, SH3RF2, STRIP2, HMOX1, GADD45G, NUF2, EDA, AMIGO3, CRLF2, SCCPDH, SLC6A20, ZNF492, OBSL1, VCAN, FERMT2, RAB27B, DEPDC1B, LRG1, DSCC1, IRF8, ITGA6, CDK1, CYP2A6, SASH1, LHFPL2, KCTD15, MYOF, TTLL10, GPT2, CSF2RB, CYB561, ITPRIPL2, CCR1, EREG, CHST15, ABCA3, C3AR1, CFH, RMI2, RYR2, SKA1, FOXM1, KRTAP5-1, KCNK5, SEMA3C, CALY, CYP7B1, FLT3, RAD54L, PTGER3, EPHB1, EFHC2, PRKAR2B, BOLA2, SPC24, DTHD1, C2CD4A, KIF4A, SLC4A10, ENPP1, MYO16, CD38, GZMA, UHRF1, ACTG2, ZNF19, SCN1B, DNTT, FAM110A, SMOX, TLCD1, ADAM23, TOP2A, SPC25, RUBCNL, MS4A6A, NR3C2, CCR9, MYL6B, KANK2, ZNF709, TEAD1, CDKN3, PLXNA2, PLS3, MCM4, CDH1, CDC25A, NDST1, CHRNA6, PAQR4, FKBP7, TROAP, S100P, TTK, ST3GAL6, FXYD7, CCNB1, CDKN2B, IQGAP3, ZBTB32, CACNG6, UBE2C, ECT2, HJURP, TGFBI, CNTLN, TPX2, TLR4, ZBTB16, CACNA1D, TNIP3, CD177, TNFRSF8, DIAPH3, DST, MPEG1, APOBEC3B, TLE1, CLC, TMCC3, DUSP8, LGMN, RORC, ARHGEF17, CRIP2, TSHR, DHCR24, TYROBP, SPI1, P2RX1, FAM111B, PHLDA3, LIPN, GJA1, ENC1, CTSW, ASPM, HLX, HGF, TNFSF11, RAI14, IL4I1, PMCH, MATN2, ADGRG3, CDCA5, PLXND1, GSTA4, KIFC1, ELOVL6, ETNK2, KNL1, SCAMP5, ZNF208, RRM2, MKI67, CIMIP5
Column: CTI2-10-e1334-s002.xlsx-Supplementary_table_3-Unnamed_2
Caption: obtained from human PBMC through sequential magnetic and flow cytometry cell sorting (FACS) (Figure **1**)  Click here for additional data file

Paper: PMC8419695
